Gene lists read by software from the paper's tables and supplementary files (Rummagene). Names were converted to human gene symbols, whatever the organism studied; row order is not kept.

Genes (1126): COX5A, SFN, GINS4, MRPL54, MGAT3, GDI2, NOG, SPATA31A1, ENSA, ENY2, FKBPL, HSF1, TMEM51, RREB1, UFL1, LIPT1, KDM6A, HMGA1, POC5, GTF2H2, PTPN23, HAAO, MCM4, WDR7, MLPH, MOGAT1, M6PR, PTGFRN, ZNF638, HECTD1, ENTREP1, FFAR3, ZNRF1, NBPF15, PIMREG, PKMYT1, ALOX5, SEMG1, DDX10, PRR29, NR4A2, EEF1G, KLRF2, FBXO28, PNPLA2, IARS2, TADA1, GATA1, CUL3, TNK2, ANKRD11, TARDBP, SEC24C, VPS11, CCT8, THAP1, KRTAP13-2, RIPK4, TRIM72, RASA2, ATP6V1B2, ST7L, PIGX, ART5, MDH2, LCN15, RHOC, FOXRED1, SNRPG, ARF6, VEZT, RBM38, YBEY, PPM1D, PITRM1, LMO2, DENND1A, POLG, PACSIN2, PGLYRP2, F10, C1QBP, TPI1, KDM2B, PIGM, MLF1, CWC27, UROS, MPO, NDRG3, UNC5C, NPTX1, ZNHIT1, TAMM41, VMA21, DLG2, PRAF2, FASTKD4, UBE2L3, RPS6KA4, COQ6, CCAR1, TSFM, ZFP42, TM4SF1, WDR44, PDS5B, LHFPL5, FGFR3, DNAI3, AVEN, SLC36A1, HDGFL2, CHST15, MRGPRX3, NAA38, GSS, DVL1, SNU13, TMEM106B, CNOT4, CIB3, SNCG, EXOSC6, ZHX3, ETV6, HMBS, BICRA, DDAH1, GFPT1, ATP6AP1, LAMP2, KRTAP8-1, FADS1, PCBP2, VHL, CRY1, GTPBP3, INO80C, PDE6A, PLEKHJ1, SERPINE2, MATCAP1, EMC6, EHD4, ICE1, CALM2, ALAS2, H2BC21, MZT1, PIK3R1, DEGS1, CRADD, NIFK, TADA2B, ZNF778, LTK, SMOC1, SRPX, VPS51, DPH1, MRPS21, POLR1H, LSS, AIRIM, SREK1, STK38L, WASHC1, PARP4, ZNF492, STXBP3, SYT8, APOO, RPP21, AFF2, ARHGEF33, OSCAR, NADK2, LOXL3, STRN, RPS16, BTBD7, NKIRAS1, TCTA, RANBP1, CALCRL, SELENOW, EFCAB14, RPL30, IRAK2, LRRTM1, AGAP4, PRAG1, TCEANC, AKAP7, GLRX5, ROMO1, POLR2A, C14orf39, SLC2A1, ARRDC5, CALCR, MAPK14, NDUFA2, NDUFAF7, VPS54, BTG4, DENND3, TAF1D, RPS19, ZDHHC21, ICMT, CRTAC1, PCCB, PFDN5, NSUN5, NRXN3, RMC1, WASF1, GLI2, PHB2, DENND1C, TAF11, SINHCAF, RPL17, SPICE1, SLC30A1, NNAT, GPS2, RPS14, GEMIN4, ARID5A, HIC1, PTAR1, IMPDH2, STAM2, PBX2, DCAF6, MPI, SBNO1, CRKL, CDK8, NDUFAF3, GIPR, FZD8, MYB, XBP1, TMX2, WDR59, PER1, FAM8A1, PFKM, NF1, FRMD3, LAMTOR1, MTFMT, NECAB2, GOLGA8O, CTAGE15, UNC45B, EHD1, AMDHD2, VPS16, PLK3, IPPK, DDX52, STRBP, DFFA, MRPL13, TYMS, EGFR, TCOF1, ATAD3A, PPHLN1, ATP10B, BRPF1, ING4, P4HB, G2E3, MTO1, TRIM28, SPTA1, THOC3, SAAL1, HIVEP1, CCDC25, YME1L1, ST8SIA2, RNF41, B3GNT7, NHLH1, RRAGC, P2RY2, MAPKAP1, NSMCE3, SPTLC2, PI4KB, CAB39, RABL2B, IGF2BP2, FAM133B, PHF6, MRPL53, ZNF571, EME1, HEMGN, FDX2, COL11A1, MRPL57, FGFR1OP2, SIDT2, SMPD2, RPL6, KCND3, RAB6D, ELOF1, ZNF217, HSPA12B, MRPL43, FRYL, DCUN1D3, PKD1L3, PKD2, MVK, TSEN34, METTL17, SMKR1, CNIH1, GP5, NDUFA8, CARM1, CERS6, KMT2B, KISS1R, MBD6, DAZ1, QRFP, INTS13, TIMM17A, POLR2M, BCLAF1, SDR39U1, YTHDF2, NDUFB9, CMTR1, USP48, KAT6A, HBA1, CEPT1, NCS1, SLC11A2, KRTAP4-8, FN3K, NIPAL1, KIF20B, WRAP53, FBXW2, VPS18, PDE12, PPP1R21, DLG5, NBPF9, CCNB1, SLITRK3, PTCRA, NUTF2, NUP42, DCPH1, ZFPM1, CNTNAP2, PROS1, ANKRD20A1, DHX29, HDIP1, PHF5A, CCNT1, DOLK, RDH16, ATP5F1A, BID, HMBOX1, ZBTB5, MSL1, NDUFB1, NAMPT, FAAP100, ITGA9, CPSF4, CIAO2B, ACVR1, VPS45, CBFA2T3, ITGB4, ISCA2, LEP, CPA2, CMTM3, CPA5, PTTG1, HIGD2A, OLFM1, LRRC37A3, PAXIP1, KPTN, COA3, NDUFS5, OR4D10, SLC39A10, DSCC1, BCL10, HORMAD2, GFI1B, RPL7A, PDCD7, PC, WDR89, AGAP5, ABHD11, CDS2, TFB2M, WDR83OS, TMA7, FANCL, PGAM1, GPHA2, ATP6V0A1, ANAPC2, MTM1, ADRB1, VPS26A, PYURF, CXXC1, FMNL1, NUP58, MTG2, GLMN, RB1, TMEM101, LOXL4, MACROH2A1, APPL1, FHIT, SMU1, SMG7, SLC6A6, DPH6, RAD54B, SACK1C, CTBP1, RPL39, DEFA6, CHD8, GOLGA6B, TPK1, PPA2, MIB2, RNASEK, TPM3, NDUFAF8, USP17L13, POP5, VAC14, NASP, SGMS1, ELP3, EIF2S2, CYP51A1, LAMTOR5, NDUFA5, ZBTB24, CDC27, MECR, GPATCH8, FANK1, RTN4, CHD4, DEPDC4, MTIF3, BLTP2, TNPO1, XAGE1A, STRAP, CEP55, HSP90AB1, A2M, TTC32, ATP1B3, TMEM9B, RMND1, ATP6V1G2, DNAJC24, DCN, NDUFC2, OTUD7A, MIDEAS, TBCK, TNFRSF10B, SRPRA, ATP6V1H, JAK2, CCNL2, C1orf105, MIOS, STAB2, ARHGAP42, RPL34, FARS2, ADARB1, GTF3A, CDK6, OR51G1, B3GNT8, COG5, TMEM184A, CHP1, PDC, UGT2A3, ZNF141, CDC34, RPL32, PPP1CB, SF3A2, CS, ERH, MCPH1, CDK5, DOK7, GTPBP8, DAB2, MCM3AP, PCBP1, RTRAF, BANF1, NAPSA, PDXK, EPOP, COX6A1, GPRIN2, COA7, TRIR, DNTTIP1, PTPN11, CCDC30, F8A1, RIMKLB, ZSCAN21, C11orf58, RMI2, GAGE1, GPX4, ARHGAP39, RPL26, COX7B, RMP64, C1orf21, COX7A2, HRC, IL7R, BRINP2, POLG2, PFN1, FEM1C, KLF3, ANKRD49, S1PR4, NME1-NME2, SLC25A1, TTC7B, KCNK12, EMC10, CHTF8, EPHA8, SLC4A2, SHMT2, ATP5ME, EID1, TSR3, CAPZB, CDK19, NEUROD4, SRP54, FLRT1, USP10, RPAP2, SRM, CMIP, ZMYND19, TRNT1, TAF8, DHH, LGALS8, FABP4, CWC25, SUPT20H, DNAH12, TEKTL1, DENND6A, MSTO1, USP17L11, PSMA4, AKT1, CPPED1, KTI12, XPNPEP3, NDUFS6, SEC23B, SLC7A1, NR3C1, DMAC1, ZMIZ2, AKAP17A, KCTD5, ASPRV1, ZRSR2, KDSR, RPL5, IFNA17, NDUFS2, SLC25A19, ATG4D, TIMMDC1, YAE1, CERT1, PPIAL4A, GSTP1, NELFCD, DDR2, IGF2R, TPCN1, PTPA, CDK4, FDPS, TAF3, PELO, MTF1, FLAD1, VPS8, RNF157, ZNF770, LAMTOR3, SH2D1A, MED20, AKR1D1, BAP1, EAF1, KMT2D, HDAC5, SDHAF2, EEF2K, NME5, FIGN, BMP2K, ZNF547, SLC52A1, PLA1A, NPM1, GH2, ISM2, WDR91, UQCC1, SS18L2, TRA2B, ATXN2, ERMP1, UGCG, RGS19, ATP5PD, SLIT3, KHK, ALKBH8, AFF1, SLC7A5, NOMO1, CCDC33, PQBP1, GNA12, TAF4, FCHO2, TMEM242, LRRFIP2, DCAF15, SPHK1, TUBB8, NOSIP, CSF2RB, TRPC4, ATP6V0E1, HACL2, FOXM1, TRMT9B, TCF25, SIAH2, FAM86B1, THAP12, BEST3, SLC18B1, NPIPB5, XRCC5, CWC15, SLC25A15, ATP5MG, CBLL1, DHODH, DPH3, TRIM43, PATL1, EPOR, AGAP9, CLEC19A, SIN3A, ARMC12, RPL36A, CPOX, CIMAP1A, GLB1, SLC3A2, MTHFD2, THG1L, LSM2, LGALS9, CDC42BPA, NDUFAF6, ASH2L, CPXM2, AGPAT4, NBPF1, FIS1, SPACA3, EDC4, EHD2, CBR1, SMARCD1, SP3, ZNF253, SF3B6, NDUFB10, SMIM17, NOP56, STEAP3, FMC1-LUC7L2, IK, RBM12B, MRPS26, DRC1, CCZ1, S100A10, ARMH3, ACTR5, MGAT1, MCAT, TMEM39A, DET1, DCTD, TAS2R16, DPM3, H4C11, ATPAF2, AURKAIP1, MAP3K14, SHISA9, ALAD, SLC34A2, CLDN10, SMYD3, SLC25A37, CDK16, LAMTOR4, CDKN1A, GNAT1, RPL21, EDN1, GOLGA6L1, KRAS, RBSN, MRPS16, ALG3, KRTAP10-5, UBE2G2, ATP5MF-PTCD1, REC114, SRRD, GOLGA6L10, FANCF, ETV7, MICA, NDUFC1, LSM3, WIZ, BIRC6, COMMD3, RBAK, MRM2, RABEPK, TK1, ACTB, DGLUCY, ABCB10, SRI, ZCCHC10, MED23, RRAGA, SUMO2, ASPDH, SRY, WIPF2, SUPT7L, CDC25C, NUS1, SLC8B1, COQ3, RPL7, NICOL1, RSL24D1, TMEM259, TMEM91, AP3M2, WDR24, EEF1A2, SV2A, HYOU1, POLRMT, PPP4R3B, EIF3C, KMT2E, UBXN4, CENPI, RPS23, CFAP20, SEPHS2, KRT34, VN1R2, UBE2T, IBA57, GMDS, NENF, NRGN, SPTLC1, HSPD1, EARS2, ZC3H14, SELENBP1, HDX, CAND1, CBFB, HDAC3, NDUFAF5, PSIP1, ME1, PEDS1, H2AC17, DUT, CLCN3, OGFOD1, SRSF10, PLA2G12B, PPOX, ADCY9, H4C14, GOLM2, GMNN, MOCS3, OR51G2, EED, TRMT112, RAB5IF, CLDN23, POLDIP3, PWWP2A, SPATA22, TCEA1, ACER2, PRKCA, PAH, LCE2C, ASAH1, CARS2, TRIM14, ZNF22, NPIPA5, ERAL1, TMEM154, SPTSSA, BAZ1B, LIG3, ZNF106, ZBTB7A, HNRNPA1, BRD1, KLF1, SERPINE1, MRPL36, SH3BP5L, TBC1D3, SC5D, ANHX, GNB4, STOML1, PGA3, DNAJC15, ABCD2, PAK4, SRGAP3, ZNF410, RPL36, CAB39L, AGMAT, RBM8A, MAD2L1, GMPPB, DDX60, RPS17, ZNF438, MBTPS2, GOSR1, CCAR2, METTL13, SNRPA, HGS, NUP37, PSMC2, SPDYE5, SDHAF1, ZNF674, BCL2L2-PABPN1, COQ2, SLC16A9, C6orf132, C1QTNF5, CRIPT, ELOVL6, RASSF6, CENPC, OGN, RPL10, VPS33A, ARHGAP5, IGSF3, UTP3, MRPL3, ITGA4, QTMAN, PHLPP2, BDH1, MMP20, KAT7, PDP1, RPS3A, CDK11A, SLC35F6, MICU1, FOXRED2, RTP2, USP49, RPL24, CAMK2B, FTO, IDI1, NDUFB5, ACBD7, HSPE1, ZDHHC14, PSMA6, HEY1, CHIC2, NDOR1, DUSP1, WFDC9, USP17L15, DDX28, RGP1, VAMP2, GMEB1, RBM22, ADGRF4, TP53I3, TNFAIP1, ZNF331, ERI1, UBE2R2, NRBF2, CNIH4, ESPL1, EIF3H, LIPT2, CHRNA5, TEDC2, TP53TG3, MED16, MTREX, GCLC, LGALS16, VCF1, PSMB3, IL11RA, SMAP1, KCNRG, MIDN, RNF144A, PRIM2, APOLD1, ZC3H7A, MRPL33, SFMBT1, OXSR1, NDUFS3, CD81, BBC3, GPS1, POLE3, MYC, ZNG1A, MSI2, LITAF, SCO2, PSPC1, SPDYE2, TMBIM1, RHBDD3, AK3, H2AC16, TRIM49, RAB7A, PSMB2, ANO9, CXCR6, AKT2, SKP1, KIF23, GAGE12B, RPL23, H2AC13, BSG, BCL2A1, PDCD2L, EPCAM, FAM3A, GTF2H5, MAP3K11, ARID4A, SQLE, C3, METTL9, VGLL3, MAK16, ATP5PB, RPL37A, NMT1, TNFRSF11A, PPCDC, RACK1, PUS1, SIGIRR, CCR6, IMMP1L, HYAL3, RABL2A, NKX2-1, IQCF2, SNAPC2, MTCL2, KLC2, RPL13A, UBE2A, FAM234B, NOXO1, FBXO43, YBX1, ITGB7, GLYR1, PRSS27, SOS1, PRR30, SH2D4B, ZNF559-ZNF177, C19orf12, COXFA4, GREB1L, ARFRP1, CDK11B, CYP24A1, CHFR, EEF1B2, PDHB, KALRN, ITIH3, MCL1, HEATR3, ZBED1, MAFG, SNAP23, MVD, SS18, SNX18, SSX2, NCLN, TNNT2, NDUFA9, UCP3, TBP, GGNBP2, DNAJC8, EIF4E1B, COMMD2, ZC2HC1B, SNRNP25, MCFD2, MAPK10, RPAP3, EXOC7, SLC4A1, SF3B4, SEC31A, HNRNPD, RPLP1, SH3BGRL, ITPK1, UQCRC2, NGRN, FGF13, UBE2D2, ABTB2, KMT5B, DNLZ, SPNS1, TK2, ADAD2
Column: 41467_2025_58739_MOESM4_ESM.xlsx-Fig2B-Unnamed_0; 41467_2025_58739_MOESM4_ESM.xlsx-Fig2C-Unnamed_0

Genes (8): JAK2, EPOR, MYC, KLF1, MYB, KIF23, LMO2, GATA1
Column: 41467_2025_58739_MOESM4_ESM.xlsx-Fig2D-Unnamed_0; 41467_2025_58739_MOESM4_ESM.xlsx-Fig2E-Unnamed_0

Paper: PMC11993733
